Paper: PMC4236435
Source: Rummagene, which extracts columns of genes from supplementary tables. Genes are given as human symbols even where the study used another organism, and not in the table's order.

Column: 12967_2014_309_MOESM1_ESM.doc-1-Symbol
Genes (47): RGL3, BIRC7, RAC2, PDK1, JUND, MMP25, VEGFB, VEGFC, SHF, CXCL8, FGF11, SYT1, MAPK10, ITGB8, OTOF, SYT5, NGF, NTRK1, FGF5, CXCL3, BAIAP2, VEGFA, PDGFB, JUNB, MMP11, FOXO4, SHC3, WNT10B, MAPK3, RALGPS1, PRKCG, SHC2, GLI3, TTLL1, ERBB3, MMP28, CXCL5, FGFR4, LAMA4, CREB3L1, RGL1, CTHRC1, CREB3L3, POTEM, CREB3L2, BMP2, SLC2A1

Column: 12967_2014_309_MOESM1_ESM.doc-2-Symbol
Genes (329): GAL3ST4, SV2A, ACSS3, RAB40B, MMEL1, DOCK6, ADRA1D, TEKTIP1, LDHAL6A, SHF, SPTBN4, NEUROD1, DRD4, FRAT1, DNAJB13, TJP3, NHLRC4, MMP28, BEND2, CDHR4, HLA-DMA, ARMC12, ILDR2, KCNH3, TMC8, CCDC183, HOXA4, NKX2-8, RSPH9, TIMP3, GAL3ST1, PSD2, SDR16C5, MAPK10, C1QTNF1, CXCL8, KCNN1, ESPN, PXYLP1, CFAP65, MAP2K6, KIR3DL1, GNG7, NXNL2, ICAM4, TNFSF15, PLCD1, PLAT, TREX1, KLHL3, CBLN3, ARHGEF4, ESRP1, PKLR, CCL20, KLHL29, PTGER3, TERB2, NTRK1, B3GNT4, ZNF836, ZNF41, EFHC2, DNAJC12, TMEM221, LRRC75B, UPK2, ABLIM2, TSHZ3, CDC42BPG, LRP1, DRC12, HBA1, SLC7A7, FMN1, ATP6V0A4, AK8, ADAMTS18, PKD1L1, SAA1, SALL4, SMAD9, PERM1, GALNT12, TRABD2A, TMEM178A, CXCL14, ELOVL3, GDPD1, DLL1, RBM47, SMPD3, CYP3A4, CYP39A1, EPB41L4A, SFRP5, JAKMIP3, PCSK4, CES1, PPP1R3G, NXPH4, COL27A1, PRTN3, DDIT4, DCST2, PTPRU, LTBR, GSDMB, BTN3A3, LOC728743, ASGR1, CYP2U1, DDC, GPIHBP1, VWDE, LYRM9, POU2F2, SYT17, IFI27, C1QTNF8, KLRC3, FBLN7, DKKL1, CORO2A, MYCL, PHOSPHO1, SPTSSB, ODAD1, NME5, PODNL1, LPAR3, MR1, SRCIN1, TTYH2, SLC52A1, PRPH, POTEM, GTF2A1, SH2D3C, C1RL, FOXD2, SLC13A4, DNHD1, SLC2A9, VSTM2L, STEAP4, PLSCR2, CD74, LCN2, FITM1, SLC29A4, ELANE, HSD17B6, ZNF385D, CDK14, IL23A, SALL2, GABRD, HPCA, KLHL13, RASGRP2, SNAP91, RAB11FIP4, MEIS1, CASP10, MUC4, SLC25A27, RHBDL2, MYOM2, NMUR1, BEX4, VASH2, GLI3, MAPT, SPTBN2, ADAM32, KCNK3, SMIM45, PLEKHA4, CLSTN3, CPNE9, KLHL30, SUGCT, TP63, SEMA3B, RPA4, NHLH1, FCGR2A, RAB33A, ZNF540, PLEKHB1, NRTN, PLSCR4, NLGN3, RTN4RL2, CLIC3, GMFG, TNFSF10, TMPRSS5, LMOD1, C6orf132, CIMAP3, ZNF93, PSD, HYAL1, MYOM1, MME, PLAC1, B3GALT1, LMTK1, DNAI1, C17orf107, ASPHD2, ZNF230, NOXRED1, UPK1A, FGD3, LARGE2, COL9A2, SYT5, A1CF, CFAP144, CEACAM1, BACH2, SYT8, C14orf132, GRID1, DUSP15, ZNF497, ZNF862, ADARB2, IL12A, EFCAB9, CADM4, MTUS2, NUTM2A, TTC9, DAND5, LTK, MYO1D, TLE2, SHC2, PLCD4, ICAM5, ATP2C2, RASL12, CERS4, NOTCH3, C1orf21, CREB3L1, CEACAM19, GSAP, TSPAN8, ATG9B, POFUT3, DEPTOR, ERCC5, SULT2B1, MYO15B, CCNP, IL3RA, BCAM, NCKAP5, PRR16, C1orf115, CERKL, PPFIA4, ING4, RASA2, CDSN, WDR90, PLEKHG1, APOD, MFSD2A, CRMP1, PRODH, SLC16A14, SLC30A3, MMP11, ZNF785, DEF6, FGF11, MMP25, RDH16, BTBD16, ALDH1L2, IFI27L2, NEK8, EFNA3, SPACA9, POLN, PPP1R1B, FAM171A2, LEFTY1, CPT1C, RAB39A, FAM110C, PNCK, RIBC2, CFAP57, PDZD7, BAIAP2L2, CPAMD8, GDF9, RAB17, PCDH18, RAC2, CHST5, HSPA12A, CFAP20DC, APBB1IP, DMD, TUBB4A, ODAD4, ARHGEF37, CREB3L3, SLC44A3, THEMIS2, CA9, MUC5B, OTOF, KREMEN1, PTGIS, ROBO2, TMEM139, MECOM, AGAP2, PRRT2, NPHS1

Column: 12967_2014_309_MOESM1_ESM.doc-2-Symbol_1
Genes (334): SERPINF1, C20orf203, KCNH2, PCDHB9, EPB41L1, LARGE1, ADH4, OSBPL7, AIF1L, DTNB, RWDD2A, CLCA2, SBK1, PYGM, BCAS3, GUCA1B, RHBDL3, SLC45A1, SNORC, IGFBP3, DEFB132, TGM1, USP49, LPAR1, PCDH20, SLA2, FZD9, CD7, BMP2, OLFM4, SERPINA3, AQP5, HRNR, PCNX2, KANK3, HYKK, DPEP1, OSBPL5, RDH12, MGAT4A, CLDND2, KIAA1958, XAF1, ACSF2, GALNT14, HOOK2, PTP4A3, IL22RA1, TMEM266, CSPG5, SPATA12, ABTB3, MRGPRF, LRG1, PLAGL1, PDK1, TIE1, SAXO5, CPS1, ATL1, CECR2, MAGEA12, EXOC6B, MXRA5, PIGZ, RGS4, H3C2, ZNF763, PLA2G6, SERTAD4, HDAC5, CLEC2D, CA11, GLS2, IQGAP2, FBXO2, GSTO2, TMEM8B, COX6B2, SLC27A1, ABHD18, ANKRD45, H2AC20, RGS9, LHPP, ARAP3, CCDC68, LRRC39, CIB3, HOGA1, CERCAM, ARHGEF40, PAQR8, DIRAS1, VWA5A, PLIN4, BNIP3, SEL1L3, OVGP1, IL20RB, CXCL16, RAB26, HILPDA, NOXA1, CDC42EP5, ZDHHC11, DHRS4, NEIL1, FGB, ZNF443, FAM167B, CNR2, SSC4D, NPR3, SSC5D, MGAT3, PBXIP1, GRK4, TMEM92, SYN2, GLB1L, P2RY8, NXF3, PLAC8L1, PALM, SPEF1, GFRA3, HACD4, CXCL5, CREB3L2, FCHO1, C3orf18, NRN1L, INSR, EMILIN3, TMOD4, JAK3, ASIC1, TBX18, FCHSD1, PADI2, GSTA4, LYPD6, AMT, RELN, PARD3B, RHOBTB1, GRIN3A, ZNF117, FUT7, DNAH7, SFTPB, DHX58, NACAD, FAM228A, ATP2B2, NOVA2, SPON2, CTNNA3, BMP8A, FN3K, CTHRC1, WNK2, TLL2, FOXO4, LYPD6B, ELF3, NRN1, PRH2, DOP1B, C22orf23, PDE4C, KALRN, LAMB4, ZNF221, LYPD3, TLR1, PIPOX, SLC7A2, TGM4, TCTN2, DGKA, LDHD, PACSIN1, DRP2, HOXA5, CCL28, ANTXRL, GPC4, WAS, BEND7, NES, SLC18B1, PLLP, ATP1B2, PRDM11, AJM1, SLC23A1, CFB, MAST3, AASS, UGT8, SEMA4G, PTGES, MYH11, SLITRK6, C5orf47, KCNT2, HPGD, MAPK13, CIMAP1B, LAG3, IMMP2L, TMEM52, OR51B5, TCEA2, NGF, TFCP2L1, ZNF467, PLEKHG6, OR5AN1, CACNG1, GNAZ, TEX11, TM7SF2, TSC22D3, PCDH15, SLC41A2, DEGS2, TRIM9, LOX, SLC15A3, SLC12A5, CLMP, MTMR8, CXCL3, MAGIX, PLB1, PRKCG, ALDOC, CAPS2, CCDC149, DRC3, APBB1, RASSF4, APOBEC3H, TBC1D16, CACNA1A, DAPK2, MPZ, MPP2, CBARP, GBP6, RAB3A, CALHM3, STAT4, GLYCTK, AGMO, CYP19A1, RBM43, PDK3, EFCAB5, TTLL1, GDPD5, LINGO1, ATP6V1G2, ALDH3B1, ARHGEF25, FAM78A, RGS7, ERBB3, CHRNA4, LCN15, ALDH3A1, KIF21B, APOL1, ALDH6A1, SELE, RNASE4, H6PD, APOBEC3G, C19orf38, PDE4D, SLC2A12, EFHB, SLC35G5, PRICKLE2, SH3TC1, TF, TMEM278, FGFR4, PFKFB4, SEMA3G, ADGRB1, INPP5J, CAMKV, SLC10A5, RTBDN, DIPK1B, KCNN2, IL2RB, HTRA1, EPHX2, AZU1, SLCO2B1, MSI1, ZCCHC24, C1orf105, CRB3, OPRL1, PTGFRN, OBSCN, ATP2A3, GABBR1, TBXAS1, SERGEF, ZNF160, VWCE, GABRB1, THRA, FAM131C, BICDL2, VIL1, ANGPTL4, FADS2, ACAP1, BTG2, ANKRD24, BMP8B, TLE6, ERVW-1, TNNI3, LPAR6, TP53INP2

Column: 12967_2014_309_MOESM1_ESM.doc-2-Symbol_2
Genes (360): JUNB, SCARB1, SIRAL2, TASL, IFITM1, PFKL, METTL27, ADM2, SEZ6L2, PRELID2, IDUA, ACVR2B, TTC39B, ASB9, LTBP3, GRTP1, MAP1LC3A, FAM114A1, CRTC1, ADAMTS6, CBX7, TEAD3, CABP4, MAP1A, VIT, KIRREL2, EVI5L, CYTH4, COL9A3, P4HA1, TMEM198, TP73, GAB1, TNIK, FKBP10, SPIRE2, ITPR1, ST6GALNAC2, MAGEH1, GTPBP1, ITGB8, MKS1, PLOD1, SHFL, ABCA3, KLF9, GAS6, PCYOX1L, NEU4, TRPV1, MEIG1, RNF128, TFF3, ARHGAP44, SCNN1D, DORIP1, TSPAN18, RAP1GAP2, HSPA2, STARD4, NISCH, TBC1D8B, ROGDI, DHRS13, RGS11, SLC5A1, CRELD1, EPB41, GPC2, DENND6B, BTN2A2, ZSCAN16, CUBN, SH2B2, EML2, RGL3, PKDCC, CRAT, JUND, GCNT1, SLC2A1, MYLK3, ASS1, CLMB, THBS3, C5, CHST13, LMF1, RIMKLA, SLC9A5, CFAP251, AK4, CAPN8, NFASC, MT1F, PNPLA5, IL17RC, SNCB, KLC3, ROBO3, GDF15, ATG16L2, TSPAN33, MPI, B4GALNT4, PALD1, CLIP2, C2orf72, LAMA4, SHC3, ATP2B4, GLRX, TEX9, ZNF589, ACBD4, ARHGEF10L, NLRP11, KAZALD1, CCL27, HAP1, CX3CL1, PINK1, AMOT, C2CD4C, GPSM1, CDKN1A, PCED1B, SUSD2, STING1, CASTOR1, PKD1, PRRX2, ST6GALNAC6, TMTC2, SMAD6, CLDN3, SCD, DBP, DHRS3, SLC26A6, DHDH, KIF7, LHX6, ADRA2C, CELSR2, TMEM121, TTC28, ENO2, PJVK, PLPPR3, ST8SIA4, MAP3K15, FSD1, LRRC26, ENGASE, DNAH12, FBXL20, ZMYM3, DPYSL4, STX1B, SP6, CORO2B, KCNIP2, DNM1, LZTS2, CNTNAP3B, BTN3A2, MXRA8, SAMD9, APOBEC3D, EBI3, LRATD2, KYAT1, GRAMD4, KDM7A, CACFD1, EML6, NGFR, SELENBP1, SEC31B, STON1, SACK1E, TP53I11, NEO1, SLC6A20, DNMT3A, C2orf81, FKBP1B, WASHC1, PPP2R3A, FAM234A, UNC93B1, PABPC1L2B, NLGN2, PPFIA3, IER5L, WDR17, AKAP5, ADRA1B, RTN2, EFR3B, ALDH4A1, CDA, BRSK1, SCAMP5, ZC3H12B, MRC2, SYT1, TNFRSF25, RPS6KA2, DYRK1B, NR1H3, REEP6, CNN1, C1QTNF3, STAP2, CITED4, BRICD5, NALF2, DEPP1, PAQR6, SLC5A5, KNDC1, SAA2, SPATA33, ARRB1, FAM131A, PTK7, PRDX2, ADAMTS10, HMGN5, GARIN5A, CCN5, SLC4A11, KDR, LYPD5, UPK1B, TMOD2, SLC25A45, REP15, ABCA2, AP1G2, TMSB15A, ASMTL, PID1, CACNA1D, CCL5, CTSK, PUDP, ANKRD34A, IL17RD, OPN1SW, FANK1, PGGHG, PLXNB1, CD14, DUSP9, CYP27C1, ZNF345, NUPR1, FCGRT, ZNF615, OBSL1, PTPRG, EGFL7, PPP1R12B, ORAI3, BIRC7, C1QTNF12, HERC3, ADA, PLCXD1, LTB4R, MOSPD3, SEMA3F, BCORL1, RALGPS1, C7orf57, CTSH, MAPK3, XYLT2, OLFM2, AMDHD1, SRRM3, GTF2I, GPR146, KLHL24, ZNF219, PANX2, MAPK8IP1, AGPAT4, BNIPL, ASIC3, PTPRB, SYDE2, ALDH5A1, AKT3, TLCD2, TM6SF2, RASA4, ZMYND10, LTBP4, DIPK1A, DPM3, DOC2A, PLIN5, HDAC11, CD24, EBF4, SMARCD3, PRSS16, INTU, ACVR1B, CHI3L2, LYNX1, SLC44A2, ANKRD36B, RCN3, WIPF1, PPP1R16A, SOBP, TMEM91, TNK2, EFEMP2, GSN, ARVCF, TMC6, SDK1, VILL, SHLD1, DIXDC1, NEURL2, TSPYL2, DYNC2LI1, GCHFR, PLIN2, HEYL, VASH1, FGF5, RNF123, HS3ST6, SLC4A3, GNG4, MED12L, CRABP2, STOX2, TRPA1, ACAD10, ADAMTS2, TMEM63A, PTPRCAP, TLCD3B, TMEM238, RHBDL1, RHPN1, TMEM45A, ZNF778, SULT4A1, RGL1, QPRT

Column: 12967_2014_309_MOESM1_ESM.doc-2-Symbol_3
Genes (337): TMEM151A, SLC26A1, ANKRD33B, PGBD3, AGAP6, ZFP37, NTF4, TXNRD3, SIAE, ALG11, ABCC2, WDR83, KCNIP4, NBPF11, PDE9A, PIGW, WBP11, ZNF678, REEP2, AURKC, TAF4B, TMEM170B, APOBEC3C, DGCR6L, OR4E2, IFT172, C1QTNF7, CDKN2D, POLR2M, TLCD4-RWDD3, FBXO4, BBOX1, ZNF286A, CPM, TM4SF19, TNNI2, CCNJ, DUSP18, PCDHB10, MYO18A, C1orf56, GARIN2, EOMES, BFSP1, CCNI2, LPXN, TECR, VWA1, ZNF500, S100A16, H4C4, NOL6, ENOX2, ITGA8, RBL2, TLR2, ZNF304, NCR3LG1, SUN3, MRAP2, ANKRD36, CHCHD4, CDKN2AIP, FAM151B, CAVIN4, EMG1, INAVA, NXPH2, INHBA, ZNF142, C2CD3, KLHDC8B, GDNF, TBC1D30, UBE3D, ZNF551, SAMHD1, GJB3, NRL, LHFPL6, CEMP1, ZBTB12, NUP42, POPDC2, XKR8, METRNL, IRF2BP1, IL1RAP, RGS5, DBF4, ZFAT, STXBP5, PYCARD, ADAMTS4, ANKRD6, KRT81, CFC1B, PANK1, ZNF57, CLDN1, LTB4R2, GNB3, CLDN4, LRATD1, XRCC2, DENND2B, HSD17B14, PC, MYO3B, KNL1, CYBC1, CAPN15, PROSER2, NLRX1, KLHL28, MOV10, ATF2, ZNF169, ZNF827, MARS2, GLIS1, HS6ST2, GBX2, ABCA13, LAMC2, HEATR3, PPM1H, STAB1, LENG1, GLMN, HCST, DCLRE1C, ADCY9, TMEM52B, ACVR2A, MAFF, WNT10B, MCC, ANXA3, SOST, PPTC7, C12orf43, LIMCH1, ANKRD1, SLFNL1, KRTAP5-2, TNFRSF18, CXCL12, ADRB2, GKN1, PIP4P1, H2BC12, RAB36, ECH1, IRAK3, ZNF395, NOC3L, FLNC, PCYT1A, CCL14, DQX1, WDR54, ATF5, ARL5B, DNAAF19, ZNF736, FERMT1, AMHR2, RCBTB2, KCNT1, BRWD3, P2RY2, PPP4R2, TIRAP, FAM110A, WFIKKN1, KCNRG, CPNE4, GTF3C4, PTAFR, SNRPG, ZNF225, PMFBP1, ZNF485, ZNF782, WFDC3, CRYBG2, ZRANB3, NPB, USF3, OSCAR, TLE4, ZNF669, MAPK8, MYL5, IDH3B, DLX4, DUSP2, DUSP4, IL15RA, FRG2C, NAV3, BARX1, BTNL3, OR10A7, CCNG1, CACNA1H, TMEM120A, C20orf96, HACD2, MAP2, PKHD1, IFIT2, ITGA10, CCDC172, EHBP1L1, CDK8, GPX4, FBF1, MAK, NOPCHAP1, THBD, ZNF597, KLLN, SLITRK2, ZNF708, MUC16, PBX3, PUS7L, KCNN4, TMEM107, TLR4, ECHDC3, HES2, THBS1, SRRD, ELAVL2, ACTRT3, NME6, FNDC4, PDGFB, TMEM200B, ID2, GPATCH11, BICD1, ZNF397, PLCB4, S100A2, CNTNAP1, ZNF112, CHST3, EFNB1, DPY19L2, RERGL, BDKRB2, CRIP2, MYORG, SLC4A5, ZNF35, FSIP1, CLIC2, GAS2L3, UQCC3, GK, LAMA2, ISL1, PTGDR, OR7D2, MAP3K6, EXOC4, MRC1, FSD1L, CTSF, SSTR5, ZNF418, RUBCN, ERCC6L2, SCML2, GATM, PNRC1, CRYBB2, MMP1, RHOBTB2, RNF208, CBX2, NDUFA7, CES4A, NSG1, GIN1, OR51G2, INHA, FGF1, CNOT9, HSPA4L, PER3, OGDHL, ZNF853, AIG1, ZNF101, SLC2A3, ZNF777, IQSEC2, ELMO2, SYT12, SPATA13, TSTD1, CTU2, NINJ1, CRPPA, WASF3, ATF3, HTR1D, C5orf34, TEAD4, P4HA3, MOSPD2, KIF26A, EGFLAM, LMBRD2, MT1A, SH2D2A, SERPINB8, ZNF835, ZBTB49, PDGFRL, ZNF385A, DHRS2, ORC1, TSPAN31, NKX6-2, SLC16A3, CSF3R, MOCS3, MATN2, GCLM, CACNA2D1, GIT1
